Paper: PMC3661768
Source: Rummagene, which extracts columns of genes from supplementary tables. Genes are given as human symbols even where the study used another organism, and not in the table's order.

Column: pone.0063826.s002.xls-S2_Both_GCA_GNCA-Unnamed_3
Caption: and **Table S2**  Summary of 239 genes that are significantly differentially expressed in both GCA and GNCA.(XLS)  Click here for additional data file
Genes (222): AADAC DUOX1 XK ERO1B IL32 LEF1 COL5A2 MAGEA3 SNRPD1 ECI2 DUOX2 ESRRG ADH1B PLSCR1 CTSB PDIA2 NNMT CKB MT1H SOD2 HOMER2 CD14 CAPN9 GPER1 LAMB1 GLUL ANXA10 NOP56 ALDH3A1 FA2H AKR1C2 ATP4A VCAN CA2 CCKAR MUC6 PRC1 ZYX CDH11 CPA2 HOXC6 KCNE2 CLTA DGKD SULT1C2 THBS1 HBA2 CLDN4 CKS2 PHLDA2 MAFB AZGP1 KCNJ16 REG3A PXMP2 C5 MAGEA6 CLDN3 KLK11 XYLT2 APOC1 COL5A1 SFRP4 SERPINH1 COL18A1 ATP4B TYROBP CHGA PMEPA1 E2F3 CD9 COL4A2 GREM1 ACSM3 LPGAT1 TGFBI COL2A1 TOP2A REG1A NT5DC2 ASPN ADA COL10A1 HMGB2 ETNPPL TIMP1 APLP1 SERPING1 COL3A1 PTGER3 HBA1 THY1 PBLD ALDH1A1 CLEC3B LEPR TMT1A GPNMB ANXA1 CLDN18 FMO5 CSE1L FCER1G MT2A MFAP2 GJA1 MAOA CEMIP ADGRG2 CTSE LUM MT1M COL6A3 PIK3C2G SLC16A7 BUB1B LIPF TM4SF1 FSTL1 CEP55 PDGFD GBP1 ALDH6A1 GPRC5C GKN1 MYOC THBS2 KLF4 NEDD4L HPGD APOE MT1X CYP2C18 C1QB SPARC ELAPOR1 SERPINE2 RAB31 P2RY14 GPRC5A FBN1 KCNJ15 THBS4 FOLR1 SERPINB5 CCKBR LIPG SPP1 UGT2B15 MSLN HBB NCAM1 RARRES1 TFF2 TFF1 AKR1B10 CKMT2 ADAM28 TMPRSS2 INHBA HDC MT1F PGC LOX MMP7 NEK2 RNASE1 MYRF PTPRZ1 CFD LY6E AKR7A3 CLDN7 IGFBP2 SOSTDC1 MEST ECT2 OLFML2B ITGBL1 SLC28A2 COL1A1 TCN1 COL1A2 IGFBP7 MDK FAP STEAP1 GINS1 MT1E BGN PSCA CA9 RAP1GAP2 FBP2 POU2AF1 ISG15 MUC5AC EPB41L4B PON2 CHIA COL11A1 FN1 CST1 JCHAIN NID2 COL4A1 CKM SST VCAM1 ASPM CEACAM6 KRT7 MT1G S100A10 SULF1 CHI3L1 CXCL8 CAMK2N1 AKR1C1 IGF2BP3 GSTA1 RAP1GAP

Column: pone.0063826.pdf-3-Unnamed_5
Genes (34): LIPF COL1A2 LEPR ID1 HOXC6 LHFPL6 ADA KCNJ16 ATP4B MECOM SOD2 HBA1 CXCL8 ACTN1 EDNRA TFF2 MGP CTSB HBB ESRRG GREM1 MSMB SPON2 LAMA4 FSTL1 FLNA SFRP4 THY1 AKR1B10 AQP1 MT2A THBS4 CHI3L1 SPARC

Column: pone.0063826.pdf-4-Gene_symbol
Genes (11): TOP2A SULF1 CA9 FOS PIK3C2G KLF4 CCKBR NUCB2 BUB1B JUN KLK11

Column: pone.0063826.pdf-5-Gene_symbol
Genes (9): CKS2 DES MSMB IGF1 KCNE2 FLNA GKN1 CALD1 GATA6

Column: pone.0063826.s003.xls-GCA_only-Unnamed_3
Caption: **Table S3**  Summary of 128 genes that are significantly differentially expressed in GCA only.(XLS)  Click here for additional data file
Genes (118): PLAU MAD1L1 ZWINT FAM13A FOXM1 AURKA ABCA8 MICALL1 LAPTM5 PLXNC1 CDH17 JPT1 TCEAL2 NIBAN1 SLC39A8 SFN MCM3 PCNA SLC52A2 CYB5R1 TRIP13 ACAT1 CCNE1 FOS ZBTB16 COL2A1 GHR RFC3 PTGER3 HMGB3 CDC25B TFRC PYCARD ENTREP1 CXCL9 FAM107A TMEM158 EPCAM SORBS2 DPT GPX3 FGG PRKACB CIRBP GPER1 MCM5 SOX9 IFITM1 CDC20 IGFBP3 FOSB SLC16A3 CXCL10 MXRA5 MCAM ANOS1 BIRC5 SQLE TTK KIF4A CD55 TNFRSF25 CENPF HADH MAD2L1 NUSAP1 CD163 MMP11 HOXC10 TMEM100 SNRPB TENT5A MMP9 ADH1B CEACAM5 GSTA4 JUN MELK LRRC17 RRM2 NUCB2 SLCO3A1 LY75 PCDH9 CLU CCNB2 TPX2 CALML4 PCLAF H2AX RARRES1 GCH1 CBFB LY96 PLA2G2A S100A11 TRIM31 BAMBI TYMS ITGBL1 DTL CLDN3 VEGFD SH3GL2 PON2 VIL1 B3GAT1 CCNB1 UBL3 RCAN2 CENPU SCUBE2 UBD COL11A1 SMC4 CXCL1 SLC25A4 CITED2

Column: pone.0063826.s004.xls-S4_GNCA_only-Unnamed_3
Caption: and **Table S4**  Summary of 144 genes that are significantly differentially expressed in GNCA only.(XLS)  Click here for additional data file
Genes (132): MYLK CD163 HMGCS2 SELENBP1 CKS1B ATP1B1 TPM2 CXCL14 AQP1 CYP1B1 FCGBP MECOM IGF1 HPN TNC ADTRP KCNJ15 CALD1 C1orf116 DPYSL3 AEBP1 TMEM45A SNRPE ID1 RNF128 LGALS1 TMEM97 COL6A2 EPHA3 SVIL TUBA1A TPM4 SERPINA5 SPOCK1 TNFRSF17 CYP2C9 CCT3 AHNAK2 COL4A2 CDC50B ACTN1 FBP1 TNFAIP6 DES ELOVL5 S100A4 DUSP4 PRSS8 IER5 ARL14 CDH11 COL5A1 COBLL1 MMD SGK1 PLAAT2 SCRG1 IQGAP2 PDLIM3 SIDT2 GUCY1A1 SLC4A4 IL1R2 MAL HPGD SPON2 ASS1 CYP3A5 SCGB2A1 IGFBP7 PFDN4 FSCN1 HEPH AKR1C3 GATA6 SCNN1A KRT20 NQO1 MLPH HYAL1 RAI14 MYL9 MSMB CYP2C18 GEM SERPINE1 CORO1C LHFPL6 TUBB6 TGM2 TPD52L1 THBS1 FLNA FKBP1B PPFIBP2 GTPBP4 BGN CTSL ENO1 BAG2 SEC23A TPM1 PLAC8 NOTCH3 VILL RCN1 CXADR KCNQ1 RAB27A RFTN1 ISLR LAMB1 TOX3 BCAS1 LTBP3 SSB IGFBP4 ALDOB SKAP2 PLLP MUC1 GALNT6 PDLIM7 EMILIN1 CDC42EP3 ARHGEF28 S100P HMGN4 SPINK1 EDNRA DHCR24 LAMA4

Column: pone.0063826.s006.xls-S6a_FH-Unnamed_3
Caption: (**Table S6a**)  Genes significantly associated with patient’s personal/clinical characteristics for GNCA (Table S6a: Genes related to family history of UGI cancer in GNCA cases; Table S6b: Genes related to tumor stage in GNCA cases; Table 6Sc: Genes related to tumor grade in GNCA cases; Table S6d: Genes related to metastasis in GNCA cases).(XLS)  Click here for additional data file
Genes (35): RCAN1 UBR2 MMP14 C5 ZNF654 GGT1 WWOX ASCL2 GDPD5 MDFI SLC6A1 MUC5AC PARVB ATP5F1E CNOT7 RUNX1 ARF3 VTN GGTLC1 RPS10 ZNF184 GAL3ST4 LPA ZNF675 MARCHF3 SRPX2 HSP90AA1 SPACA9 WWTR1 ZNF668 TULP3 MSRB1 CUX1 POGLUT1 WNT11

Column: pone.0063826.s006.xls-S6b_stage-Unnamed_3
Genes (85): ZNF142 OGFRL1 MVK PTPN11 ZNF267 CCDC93 MME LST1 IQCK AKAP9 CLEC5A SULF1 SLAMF8 HBB OBP2B IQCB1 FOXF2 PRKDC HDAC3 DUS1L KAT6B ATP6V0E1 HBA1 ITGAX CORIN SMAD6 TP53 COL3A1 CST4 STX6 PHTF2 COL11A1 GM2A SLC1A4 LTB CEPT1 NACA TBXAS1 KRT5 BCL11B POLR3G CPE HIGD1A MMP9 RGS14 NTHL1 WIF1 COLGALT1 KCNAB1 HBA2 NFKB2 MMP11 SLC15A1 ZMIZ2 ALDOB ADAM23 APOBR SUGP2 DPT COL10A1 C6orf62 TNS3 RGS19 DALRD3 RAD17 WASHC4 ADIRF UTS2 PPIL2 OXTR CEMIP VPS13D CLU TNFRSF4 KCTD13 KCMF1 KLF4 ANAPC5 PLGLB1 ATP13A3 P2RY14 FST MTTP LRRK1 CSRP2

Column: pone.0063826.s006.xls-S6c_grade-Unnamed_3
Genes (84): CYLD TMEM248 ARIH2 ASB8 CCDC69 SLC16A3 UBTF PYCR1 MPZL1 INTS12 RASGRP2 JMJD6 EP400 PCGF3 SH2D1A UBE2G2 NPAS2 HES1 SLC39A1 SPTLC2 TM9SF1 SEC31B FASN BID ZNF529 RBM6 CPD TAOK1 NDUFA9 MAD2L1BP SLITRK5 NAGA AACS PTPN3 SMARCC2 YIPF3 POPDC2 ATG4A SEPTIN6 TM4SF1 ACSL3 BAMBI PBX1 METTL8 CARHSP1 IMPDH1 ZNF136 UBR4 IL6R PPL DAP HTT DHCR7 GPM6A MMP14 DYRK4 VEGFA POGK USP4 SLPI PPP6R2 PRKCB SGCA ALG5 GORASP2 NCOA1 NOMO2 CALM1 TMBIM1 TMED10 BCR ALPK1 ADGRG1 SHB ACBD4 RANBP3 HCFC2 SAXO6 AGRN ARHGEF9 KDELR2 RIMS3 AKAP6 IFNGR2

Column: pone.0063826.s006.xls-S6d_mets-Unnamed_3
Genes (55): SCAP MOCOS EPHB2 HNRNPA1 HLA-DRB1 SDHA PIGH NHP2 ABHD11 MLEC COX5B NLRP2 EPHA1 CNPY2 OGT TIMM13 AMMECR1 BCAP31 CPOX DDRGK1 ATP5MF AIFM1 PDS5A PCYT2 FLAD1 HNRNPK FTO GAS7 MUC3B PGRMC1 ACP6 UCKL1 ST3GAL1 UNG ABHD8 HOXA10 H3-3A CHD7 MGAT4B MAPK13 PLEKHO2 GABRA5 LSM5 BTG3 RPS16 MAPK11 FUT3 PDCD6IP HACL2 ZNF551 DYRK2 MR1 BDH1 ZNF3 KLF5

Column: pone.0063826.s005.xls-S5a_FH-Unnamed_2
Caption: (**Table S5a**)  Genes significantly associated with patient’s personal/clinical characteristics for GCA (Table S5a: Genes related to family history of UGI cancer in GCA cases; Table S5b: Genes related to lymph node metastasis in GCA cases).(XLS)  Click here for additional data file
Genes (58): DHODH BTN2A1 KPNB1 G6PC3 ANKRA2 RNF126 CCDC28A VPS13D ACTR5 BICRA DNAH3 FANCA SNRPD2 CSTF2 ASCL1 SNAP23 B3GNT4 LINS1 TNFSF13 EXO1 RPS14 H2AC18 MIER2 HBP1 ABHD2 RAPGEF2 HSPBP1 NDRG3 LRRK1 RUVBL2 QTRT1 PPOX PTOV1 TIMM8A KRT31 ECHDC1 CA3 SIRT3 OTUB2 PLA2G3 PDZK1IP1 HOXB9 NTHL1 FOCAD NDUFS8 ILF3 FGF3 LONP1 LMO4 ZZZ3 DR1 RBM10 IFNGR1 GULP1 SCLY AKR1C2 RAD51C LAMA3

Column: pone.0063826.s005.xls-S5b_mets-Unnamed_2
Genes (50): ARTN MGAT1 CLPTM1 BBOX1 AGPAT1 ELOVL5 RARRES1 NDUFA3 GPS1 ACSL5 SLC2A4RG GPC3 DDX49 TNNT1 LRPAP1 CYP11B1 TP53I11 BAIAP2 FADS1 DDX41 GTF2H4 PGBD5 UBE2M TBL1X WFDC2 MRPS18B DGCR6 HMG20B MAPRE3 ATP6V0E2 HTR2C COL10A1 TREX2 SLC25A37 C6orf62 NDUFA13 TRNAU1AP USP32 ARF3 CTTN LMAN2 BACE1 PRAME EXOSC4 LRRFIP1 EPS8L3 DESI2 USP49 CES2 LAMP5
